Paper: PMC8334369 (part 5 of 5)
Gene lists read by software from the paper's tables and supplementary files (Rummagene). Names were converted to human gene symbols, whatever the organism studied; row order is not kept.

Column: Table_1.xlsx-S27_Expression_correlation-Unnamed_28
Caption: with DESeq2 (ver. 1.22.2) package for R with default settings (Love et al., 2014; **Supplementary Table 1**)  Click here for additional data file
Genes (2159): RAP1A, PLAC8, KIAA0513, ZNF254, UGGT2, WDR47, E2F3, ATP5MG, SIKE1, KLHDC1, RRAGB, RSRC1, FXR1, GNL3, CYP27A1, TPST1, MAP4K5, GLIPR2, IFT172, BCAT1, MCAT, MCEE, AGTPBP1, PTPRS, RBM45, DLGAP5, MBOAT2, CCDC71L, PIGM, APOL6, TTC27, MGAT3, COX16, ARHGAP22, RPL36AL, TTC14, SAMSN1, RPL11, LFNG, CAPN3, LYZ, FADS1, ESF1, TMSB10, FBXW7, FLVCR1, FAM53B, OVCH2, ACAP2, GPCPD1, GPX1, ASCL2, ZNF85, SLC51A, C4orf46, GTF2E1, ZWILCH, WWOX, TUBB1, VPS13B, PIM2, H1-3, FHL2, CTIF, GLMN, ZNF221, ENPEP, DMTF1, INPP4B, ICA1L, CLU, BRCA2, RRP1B, HLA-G, H2AC4, RBAK-RBAKDN, BIRC7, FAM151B, ESR1, KANTR, C2orf69, SLC9B2, ARHGAP30, DGKH, CAB39L, TMEM67, FBXL5, RGS1, PPHLN1, RRAD, HLX, MLLT3, MAP2K1, QSER1, LY75-CD302, EDIL3, SLIRP, VPS8, TMEM97, CMTM3, HLTF, TATDN3, CPEB2, CHAF1B, ZNF451, AP1S2, TTK, MRPL51, NSL1, AFMID, SETMAR, LRRC8D, GCNT2, NKRF, FCF1, SERPINB1, PTGR2, HMGB2, EPSTI1, DDX50, KIFAP3, FABP4, TLDC2, SPECC1, NFAM1, UQCRB, SULF2, DDX10, GMIP, COX5A, MDN1, GNA12, STYX, SFRP1, SYT8, DDAH1, TTC39C, ST3GAL5, YPEL2, EVI2B, SPIN4, HAUS8, OSGIN2, CELF2, GMPR, MTERF1, IFIH1, FAM78A, HAT1, NKTR, EIF3M, FPR3, TPM1, CHD9, DDX60L, ZNF841, INPP4A, RGS2, ERCC5, IL15RA, POLQ, SDF2L1, VPS13A, OCIAD1, MACO1, NUBPL, GALNT6, ZNF26, METTL21A, RPS15A, NAF1, C18orf32, PHF20, TIPARP, DSTYK, CCNB1IP1, MRPL13, PGR, FRYL, ARPC2, PGM2L1, RSBN1L, CLEC2B, PRTG, SCAI, MTHFD2L, CCDC150, TPGS2, DUSP6, SMCHD1, KPNA5, DCUN1D5, ZNF445, ACSM3, PRUNE2, COL27A1, JAML, MRPS18C, TNFSF13B, GPR183, INTU, HSD17B7, PSMD14, ALG13, GTF2E2, KBTBD3, SSBP1, SPIDR, TRPC1, PCCA, ARHGAP25, IFI27, G2E3, MPHOSPH9, IL13RA1, JARID2, MPZL1, CHEK2, GREB1L, CMC2, G3BP1, SC5D, GTF2A2, SYNJ2BP, HAUS2, RMI2, MMS22L, NFU1, IBTK, PTK2B, KIF3B, RTN3, UGP2, SNAPC5, XRCC4, REPS2, CGAS, TTC8, TAF15, RPGR, GTPBP2, PPIA, SHFL, BTBD1, XTBD1, FANK1, KIF3C, H3C12, CCNB1, PSMD12, GRPEL2, NOSTRIN, CCNG2, TTC13, PIK3CD, GABBR1, CEP135, DEPTOR, TP53BP2, TAC3, PHLDA1, C1QC, RPL31, NEK3, ITGA2, ZNF639, ITPR3, RSAD2, LYPLAL1, RPS17, C1QBP, TUBD1, CNKSR3, ABHD6, CXorf38, CEP112, FN3KRP, PLXDC2, PSMB10, ZNF675, TGS1, GPX3, FGFR1OP2, KIAA1671, RBM41, RPS25, LDLRAD2, USP28, SRSF7, IQCJ-SCHIP1, ZNF714, ACYP2, PARP4, ARRB2, DNAL1, CEP162, PTPDC1, HAND2, LXN, ARL5B, BIVM-ERCC5, CSRP2, CNPY4, HEXB, HERC3, MAP2K6, H3C10, TOPBP1, HSBP1, TPI1, PRDM5, PMEPA1, REV1, CBR4, KDM1B, OGFOD1, DRAM1, APPL1, PTPN12, NUP37, CHST7, ZKSCAN1, WTAP, ADAMTS19, CSNK1G1, UBE2E1, GRB14, SH3D19, NIBAN1, UBAP2, SUPV3L1, PDK1, MAFB, PPFIBP1, HLA-DPB1, OSBPL8, GAPDH, SLC4A7, ORC6, MOB1B, MGAT4A, ARHGEF19, DPY19L1, FANCB, TAP1, TCEAL4, DPM1, BRI3BP, SLF2, PAK1IP1, ARHGAP31, RACK1, ME2, RGS16, MRPS28, ECT2, URI1, TUBE1, NEMF, CLCC1, KIAA0586, ZNF516, IFI44L, NUCKS1, ECE1, ZNF443, PLEKHH2, EDN1, RNF138, PRDX5, RABL3, MARCHF2, RPL7, TPX2, IFIT1, R3HDM1, CAPG, IFIT5, ZNF736, CENPN, ZNF367, PRR11, HSD11B1, CNIH4, GEN1, SLC25A15, RPL36A, WDHD1, PRDM1, DST, ZGRF1, DMXL2, ALG10B, LYSMD4, EXTL2, YBX1, BID, ZNF410, SQOR, KIF14, SLC25A24, SLC25A42, PDE4D, ELOC, HELLS, CNEP1R1, DFFA, PTCD2, GYS1, IL17RA, TPMT, CLEC7A, SPOCK2, CISD1, FARSB, CCNI, TENT5C, THOC1, FUT9, SCHIP1, FRA10AC1, PTPRM, TRIM69, TRIM59, DDX55, CCDC88C, CNOT10, TTC1, SLC25A37, DOCK3, OAS3, WDR3, RUFY3, DARS1, ATP5PD, EGLN3, JAM2, NOC3L, CEP164, H3C8, CLIC2, SLC35E3, THEMIS2, SPATS2, ENO1, FBXO7, ATR, ACOT9, EZH2, BIRC5, ZNF230, GAREM1, PRKAA2, KARS1, RBM6, SEMA3A, MME, TET1, LARS1, GMDS, TMEM91, AQP1, FAR1, ZIM2, LILRB3, NMI, UTP20, DNAAF9, KIF18A, EXO1, RAB29, FMNL2, CDC42SE2, SSH2, CNOT8, MRPL39, GOLM2, UNG, SNAPC3, P4HA1, SLC4A8, RNF19A, USP18, MSH5, RAD54B, LPAR6, PRG2, CEP43, CCDC125, PFKFB3, H2BC17, RNASE6, ANAPC1, ZBTB9, RPS11, NHLRC3, NOP10, ZMYM2, AFAP1, ZNF709, SMAD3, ADAM28, VKORC1, LRP2BP, SLC43A3, ANAPC16, NPM1, TMSB4X, FOXN3, CORO2A, METTL8, CEP78, IL15, CXCR6, FAM8A1, MET, CLHC1, CLNS1A, TEX9, SUGT1, FIGNL1, ZNF121, MTR, GOLGA8A, TTN, ATL3, CPVL, SESTD1, YTHDC2, PCNX2, POLR3G, C1R, AXL, PPFIBP2, ZNF101, HILPDA, TMX3, GTF2I, MAT2B, DBT, TBC1D24, LDLR, RARS1, ZNF823, PLEKHA2, SRPK2, GALNT7, C4orf33, EMP3, OPTN, BBS2, MICAL3, ZNF440, PAPSS1, LHFPL6, SNCA, PRIM2, NCK1, KICS2, CAPZA2, LAMC2, RPS18, SHQ1, POLD3, AP3B1, PKD1L2, NONO, CARNMT1, CRLF3, NMRK1, VRK2, MCM8, H2BC5, EEF2K, PRPSAP1, CEP55, R3HDM4, C1GALT1C1, ZNF490, DLX6, HNRNPU, GINS1, H2AC15, BLOC1S6, COX6B1, PCNX1, SPC24, SELENOH, CTSV, PRPS1, UBR2, H4C6, RPL37A, PSMA5, BRCA1, ART4, CCNYL1, HSPH1, FPR2, BIVM, PRSS48, OMD, ZMYM5, C5AR1, COA1, NDUFS5, SLC38A9, SNRNP35, SEC11A, IFI6, OBI1, RARS2, SRPRB, MPHOSPH8, TRIT1, TUBGCP5, PDE4B, SOD2, TCERG1, ZNF616, MARK3, KDELR3, MIER1, AKAP5, CNR1, NDUFB3, SPRED2, RHOQ, RPL17-C18orf32, NAV3, SMAD1, NCBP2, MIA2, TP63, MBP, ATP5PO, KIAA1958, H3C2, IKZF1, MVD, ZNF527, PHTF1, ZNF585A, EPB42, CHEK1, USP31, H2AC16, NGLY1, WRN, MEGF9, APAF1, DAP3, RABEPK, PPM1K, RSPRY1, MRPL11, ZNF431, SANBR, CNTRL, PRKCI, DMXL1, ZMYM6, SELL, OST4, GDI2, LEO1, ST8SIA4, COA8, CHST15, CCNE1, MYCN, AK4, KLHL6, PARPBP, PEG3, ARLN, ISY1, AFG2A, HERC5, CNTLN, PTCD3, SMAD5, C3, NACA, ZNF584, ZNF573, GLIS3, RPS24, UBP1, CMPK2, ADAM32, ZDHHC9, EEPD1, TFAP4, IMPA1, KLF6, C12orf75, LPCAT2, HIKESHI, PSME2, DZIP1L, ZNF713, ZNF564, PRKX, RASGRF2, FAM117B, LACTB, GMFG, CC2D2A, SOCS3, APBB1IP, PPARG, MPC2, HLA-E, SF3B6, PLA2G7, POLR1F, FKBP3, MRE11, ARHGDIB, GUF1, JADE1, ZCCHC10, TMEM200B, MTHFD1, SNX3, EXOC4, LBH, UBA5, OGN, NEMP2, DNASE2, SNX5, MSH2, RPAP3, RND3, SKP2, ACTR5, FCGR3A, RPS27, MYO5A, CCNF, FANCM, BBOF1, OXNAD1, VAMP5, HBB, ZNF836, NPAS3, KLHL15, ARID4A, DCAF6, SRFBP1, UGDH, ZNF607, SYTL3, FAIM, DIAPH3, RPL23A, SYTL4, AFAP1L1, NOCT, SYDE2, DNMT1, ZSCAN21, HMMR, COX7C, ZNF493, SP110, CRYBG3, POC1B, RAB12, NCOA7, ARHGEF7, BIRC2, ST6GALNAC4, CCDC141, GSTO1, CWF19L1, NEIL3, CRIPT, MYO6, ANAPC4, BORA, TCIM, ATF2, QPCTL, LIAS, KIF20B, ENPP5, GTF3A, SEPTIN7, RPL34, ROCK1, RTKN2, RBM17, TMTC4, CMSS1, EFCAB11, CARD10, ARHGAP11B, PARP9, ABHD17B, MRPL50, MITD1, HDIP1, ARL6, ZNF699, HSPA4L, PHKB, ALG8, ZNF470, OGFRL1, ANKEF1, SYNE1, GPATCH2L, DFFB, WWC2, ARHGEF3, NARS2, BNIP3L, HABP4, TGDS, TNRC6B, DEK, ZNF383, NUSAP1, TRAF3IP3, USP48, ZNF395, ANKRD13C, ARL15, KREMEN1, CIMAP1B, GIT2, MAD2L1, STAT3, PROSER2, SMAP2, CNTNAP3B, C8orf44-SGK3, HAUS1, RPL24, FGL2, ARHGAP10, C2orf92, BLOC1S5, WDR76, DENND2A, NUMB, TRMT112, MCM10, DBF4, WHAMM, WDR19, LTV1, MTHFD1L, ROCK2, PDGFA, SOX4, POLR1E, CFDP1, KLHL25, SARNP, GLIPR1, LRRC19, PDK3, ALKBH8, GALNT3, RPE, SINHCAF, MRPS6, GALNT2, EIF3H, FTH1, FBXW2, SASH1, ITM2A, BACH2, SERPINA1, TATDN1, ATP5MK, IFT43, CCDC40, PRIMPOL, TIPIN, SYTL1, VPS36, DDX52, MRPL52, EXT1, PPIC, ASCC1, IFT81, PRXL2C, UTP6, ATP8B1, FAM217B, VRK1, MVB12A, ZNF799, TRMT11, PPP1R3C, RPS8, RPS19, SKA3, DOCK5, RBFOX2, SRGN, ACACB, SEC61G, DIXDC1, BAZ1A, PCYOX1, GPC4, TM2D1, MSI2, C9orf78, PRPSAP2, HPS3, H3C11, FZD3, UBA52, ASPH, LEPROTL1, TRMT10B, ENC1, SH3GLB1, PSMB8, TMPO, SWAP70, BUB1, ATP5F1C, CGRRF1, ZNF267, MTPAP, HCAR1, SNRNP48, SNTB2, ZNF577, CCP110, TNFRSF10D, FCHO2, TLN2, ODF2, TRIM38, IER3, HEMGN, ABR, ESYT1, TUT4, NCKAP5, TUBB2A, ERO1A, PPP2R5A, ASPM, HOMER1, SMURF2, SUV39H2, UTRN, KATNAL1, LILRA6, POLA1, RPS29, PIK3R5, NPR3, ANKRD37, SMC6, CYRIB, C1orf21, PKN2, MRPL17, TMEM154, H2BC11, TTF2, RRM2B, ZNF138, ZNF233, MBNL1, STX6, SSR3, CGN, PHGDH, BEST1, NRIP1, MIS18BP1, H2BC15, IL1R2, CNTNAP3, NTAN1, MASP1, EIF3G, CCDC107, UBE3D, ISG15, SLC25A14, ZBTB33, QTRT2, LARP6, SYT11, ALDH7A1, HLA-DRA, FSD1L, ZNF732, TACC1, ZNF430, PHF14, METTL2A, NANS, PATJ, PSMB9, GBP5, SRD5A3, SNF8, RPS23, NBN, ALAS2, ACKR4, H1-5, EMILIN2, CCNA2, BOC, KTN1, CENPE, CAMK2D, ZSCAN2, GALM, TCTN1, KCNK6, FPGS, ATAD5, FAM76A, H2AC14, ZNF724, STIL, NFKBID, SNRPE, GPRC5A, SFT2D2, FOXP1, DCP1B, LAT2, ESCO2, PTGER4, GRB2, CYB5A, GPSM2, WDR75, ANP32E, BSCL2, HEATR5B, H2AC7, RPL17, PANK2, SAMD9L, PSTPIP2, MEMO1, FRMD4A, WASHC4, MFN1, PI4K2B, POLB, MSR1, SLC15A2, TEAD1, GSAP, MIMS2, NCAPG, PARVG, CCDC7, RELT, H2AC17, TRIM22, OSBPL9, RPS27A, RAD51AP1, ELOVL5, FCN1, SNURF, IFNGR2, ZNF337, NSD2, STAT2, RNASEH2B, TMEM70, PEBP1, TLR2, MGMT, DECR1, ARID5A, CASP6, TMEM50B, CIT, PITPNC1, F8, LMO4, ACSL1, FAS, CD300A, LRRC40, PRH1, S100A6, CDCA8, TAS2R14, KIAA1217, RPL38, CEP57, KCTD9, MATCAP2, ARHGAP15, IPMK, SMYD3, IFI35, SHPRH, FANCD2, SYNE3, ADAM8, TGFB2, ITGA4, TBC1D4, CENPK, FARP1, RAB8B, JUN, DUSP11, NLRP3, RPL21, C17orf107, SPAG1, CDC14B, MYO1G, MICAL2, TRIO, SLC11A1, ASAP2, KCNK12, RASA2, SCAMP1, LGALS3, LRR1, RLIM, MX1, XAF1, CIP2A, NDC80, UVRAG, SERPINE2, PPP1R3G, RAB30, PLEKHF2, MTDH, CYB5R2, ARL13B, CSNK1G3, IFIT3, MORF4L2, CTNNB1, SLC25A19, ZNF665, RB1, AIF1L, BRIP1, CITED2, SHOC1, IFT80, CCDC191, DEGS1, TTC21B, MAP3K1, SNAPC1, SP100, ABI3BP, RPGRIP1L, TXN, HLA-F, C1S, CHRM3, MDFIC, DENND3, H2AC12, SMC4, JPT1, RPS4X, SCRN3, HK2, HSBP1L1, RNF32, RUFY2, ZC3HAV1L, KIF2C, NDUFAF7, CDK1, PUM3, SORL1, RPL37, SLC16A1, PDCL, RBM38, ABHD2, RTN4IP1, C1orf174, PLAAT3, GTF2H3, CHRNE, MTO1, PEX13, PARP8, BIRC3, EIF3E, AHI1, SLC2A10, RALA, GCH1, LTA4H, PLXNC1, FAM216A, MPDZ, NAB1, CACNB2, SMIM14, ZEB1, RASGEF1B, ZNF791, GNB5, NME2, GPR37, SPINK5, NFKB1, N4BP2L1, DTL, FBXO16, SDAD1, LY6E, SMAD9, PAICS, C2orf68, RPS6KA1, NDC1, ESYT3, RPS27L, H4C13, ZNF175, MTIF3, PLSCR1, BLM, KMT2A, SNRPN, INVS, EVI2A, CD82, PYCR1, CENPU, MAPDA, CAMLG, HBD, STXBP5, NAA15, PPIL1, NPHP4, H2AZ1, ATM, CAMK1, CEP250, ZFAND4, MNDA, RFX7, ZNF483, SLC12A8, DTNA, BACH1, CEP120, TCF7L2, H4C8, ORC5, MXRA7, RPL35, TIA1, SLC35B4, MALRD1, RASSF3, ZNF286A, CDCA4, CAMTA1, DNAJB6, TRIM14, CHST12, ALDH3A2, CLTA, SEH1L, ZNF197, LDHA, NME1-NME2, EVC, NIPSNAP1, SLC2A9, ACE2, PIK3C3, ATP13A3, AXIN2, DCUN1D3, RALGPS2, HSPD1, DTD2, TNFAIP2, BTF3L4, CDKN1B, ECM2, KNL1, PPP1R21, GARNL3, TMOD3, C9orf85, GIMAP1-GIMAP5, FANCL, RTRAF, HBA2, CADPS2, SLC10A7, STAU2, TYW5, TDRD7, CAMKMT, DPYSL2, MCTP1, MID1, NUDT2, RFC4, RPS6, TRDMT1, TVP23C-CDRT4, FAM228B, SFMBT2, SDCCAG8, SCD, ZNF90, YWHAQ, FCHSD2, CLEC2D, ARRDC2, ELK4, VOPP1, ZNF674, EPRS1, KIF1B, PPA1, DBI, RBL2, PTMA, TWF2, DPH5, SYCP2, RPS28, FRRS1, KCNAB2, SOX17, IFT38, TIMP3, PHF11, YWHAH, SLC5A3, HLA-DRB5, ADD3, ALDH1B1, ADAMTS1, RASSF2, DCBLD1, ARPC3, RAP2B, NUP35, ZBTB8A, HADH, IFI44, APOL3, PRORP, ITGA6, POLK, FMN1, GPR75-ASB3, FAM184A, SPSB1, CENPL, ITSN1, FN3K, PTBP2, EEF1AKMT3, EIF2AK2, LSM5, SP4, XAGE2, FANCI, PSMA2, PGPEP1, DZIP1, MEF2A, GALNT4, CEP63, XK, ZNF704, FBXL4, BBS9, SLC1A3, ATAD2, ATP2C1, RASEF, TSNAX, PIP4K2A, SEPTIN1, ARSK, ALDH2, H4C4, CARD9, LIX1L, MID1IP1, TMA16, PNPT1, TOMM7, TMT1A, TSEN2, CAPN2, H2AC8, MCTS1, MT-CO3, FHIT, PSTPIP1, GCNT1, RPS10-NUDT3, FAM174B, TUBB6, CENPI, ZNF680, YEATS2, PPP1R12A, TFB1M, PSMA6, ORC2, MTERF3, TSPYL5, DCTD, VPS29, ADGRE2, ATXN1, RGS10, RFC1, HERC4, TBC1D12, BICRAL, ADCY9, METTL4, FGR, TCAIM, ACSF3, RPA3, ICE1, HBA1, CAV2, NPM3, NEIL2, PRKD3, E2F7, ETV6, GPATCH11, MYO7B, TTLL11, ZNF284, HDGFL3, LOX, FAM177A1, PCNX4, BCL10, DNAJB4, PLAT, CDC27, TICRR, MMP19, ITGB1BP1, LGALS1, CHD1L, PPA2, ANKRD26, BAG1, OAS1, ZNF124, CFAP70, HFE, PLOD2, FAM111A, UFSP2, HAUS4, UBE2E2, CEP290, PRDX2, BTN2A2, CDC40, ARMC2, CCDC8, PLAAT4, ACADM, EED, NR4A1, EVC2, PGD, SAMD9, VWA8, IRF9, LCLAT1, FSBP, IFITM1, AURKA, KNTC1, NLRP1, ZNF506, POLE2, TCEAL8, PDE4A, LCORL, ATP5MC2, SIPA1L2, KMT2E, RETREG1, LRRK2, ITGB8, FTL, MRPS10, B2M, TMEM205, GCA, SASS6, SNRNP40, IFITM2, POLR1C, CDKAL1, HBG2, VLDLR, TAGAP, ACAT1, L1TD1, HJURP, WIPF1, MNAT1, PCGF5, GPR146, DYNC2LI1, KRABD4, ZNF626, ATP5F1E, SPTLC2, SLC30A4, CCDC18, H2BC9, VPS13C, DENND6A, ERH, COQ2, KLF11, RPL30, SRGAP1, ARHGAP19, POLG2, SRD5A1, GAS1, CD83, ATP2B1, NIPAL2, ZNF708, NT5C3A, SHTN1, LRRC8B, MEFV, GSTCD, ETNK1, SNRPD2, DEPDC1, B3GALNT2, CEP89, TNC, GLS, HOMER3, RIGI, OSBPL10, IRF8, IRAK2, SAAL1, EFNB1, TNIK, DDHD1, RP2, EHBP1, FAM13B, DNAI4, TCP11L1, ACAD11, SMARCA1, VMP1, PON2, RPL13, NAA16, INIP, TCEA3, NOP58, CAPZA1, PDIA4, SELENOK, HUNK, CXCR4, CCPG1, SATB1, PGAP1, EEF1AKMT2, CHRNB1, MYOF, HINT1, STX2, UQCRH, LRRD1, CCDC88A, IFT74, PRSS12, FAM185A, UBL3, ZCCHC4, THG1L, KIF7, RAP1GDS1, VAV2, PREX1, OSBPL1A, DHRS7, KIF4A, TXNL4B, PLK2, PPIL3, CD9, PPP3CA, S1PR2, CBFB, NUPR1, PIWIL4, RFX3, FKBP14, DDX43, EGR1, BTN3A1, ARL4D, TTC39B, MIMS1, H4C3, PLK4, DENND4A, MACIR, EXOC1, RAPGEF6, TDP1, NPHP3, CCN2, UBB, PSMG2, PELI2, MRC2, CEP83, CEP76, H2AC11, ZNF43, MEIS1, TES, INTS2, PRKAB2, PTPRE, FNBP1, ADAMTS4, DMTN, HELB, PTBP3, KRABD5, REL, TNFSF10, RPL36, SCNM1, NXPE3, MOB1A, TYW1B, CBX2, HACD4, STK4, VEPH1, MRPL48, JAK1, FOXO1, RPL9, IFT88, PARP12, CCDC82, L3MBTL3, RNF168, INAVA, PRIM1, GNPDA2, NEK1, RNF24, APOBEC3G, ITGAX, OLR1, DDHD2, NTRK2, OAT, RPS10, AMZ1, NME1, CTNNAL1, PPP2R5C, MTBP, POMP, MR1, TAS2R19, RPL12, ATE1, MPHOSPH6, DNAAF10, PWWP2A, PNRC1, RNF144B, TVP23C, SEMA5A, MTF2, DIS3L, NLRC3, CHN2, CSPP1, SSH1, GPR132, WDR70, TTC19, SACK1B, GJA9, UBASH3B, CEP192, CEP70, TM2D2, NUDT15, MAX, CDC42EP3, B3GNT7, CCDC146, SNRPD1, VEGFA, ZKSCAN4, PLD1, PLEKHO1, ZNF619, TRIM13, UBXN8, MAP3K20, LMLN, TIMM10, IGFBP4, SELENOW, ADSS2, TMEM165, BST2, CEP128, TLE6, IQCB1, MTHFD2, RPS3A, GMNN, NFE2L3, PSME4, SPG11, PHOSPHO1, TBC1D31, SENP7, TSR2, RPL19, RHBDD1, RPL23, CKAP2, COMMD3, EPB41, PTPRC, ITSN2, SPHK1, XYLB, OAS2, CDCA2, HMGB1, RAD51, WDFY2, RCN3, CHPT1, RPS13, FLNB, MRPS5, ZFP14, ETS2, TOP1MT, CNPY3, ADCY10, SAMD4A, TNRC6C, RPL18, ODF2L, SLC2A3, CDK17, TTLL5, SOX7, STC2, CMPK1, DNAJC1, PUS10, LYRM7, PIAS2, SLC39A10, CEP295, PPARA, PDS5B, SMYD4, C5orf63, SLC35G2, SPICE1, E2F5, ANKRD28, GK, PIGB, GCSAM, CDC123, YOD1, RPL13A, KIF15, ARHGAP28, ITPR2, RPS14, ID2, FNBP1L, CDR2, PLAUR, LSM8, CD24, UGCG, H2AC20, IL27RA, ANXA2R, HBG1, ZNF846, PTGES, IL10RA, GPX8, EIF4E3, LY75, EGLN1, S100A10, C3orf52, ABCA12, VNN2, TOP2A, TAP2, RESF1, DNA2, CCDC14, GNPTAB, LIN54, KYAT1, ZC3HAV1, TMX1, ZBTB25, GEMIN8, CHIC2, NEK5, NMNAT1, TOMM22, ZNF860, METTL15, VANGL1, CBL, ARHGAP24, LRRC70, MYCBP, DOCK4, CYFIP2, CCNB2, CDV3, ACTR3, IFNAR2, TXNDC16, RRP15, CCDC138, GPRIN3, DCUN1D4, MRPL57, LIMS1, ZMYM1, TRIM71, SCLT1, HSPE1, SLAIN1, UIMC1, MFGE8, IL2RB, SLMAP, CP, KIT, GDPD3, CEP152, IGF2, GIMAP1, H3C3, ADH5, MAP3K5, TSN, AREG, FN1, RIC8B, GNAI3, WDR44, RNF113A, IKBKE, METTL2B, RPS21, SLC15A4, ARPIN, SLC35D2, FGGY, BTN3A2, PHACTR4, SLF1, TMEM45A, FBXO5, SERPINB9, HELZ, MELK, KCNRG, ROR2, SLC31A1, MTRF1, SLC27A1, ATP11B, PLCL1, CDK6, MGAT2, NAMPT, ZNF273, E2F2, SMIM20, SSB, FLT1, PPP2R3C, LPP, ZCCHC8, H2BC13, DCK, SF3B5, PARP14, DZIP3, CACYBP, ZNF696, KIF23, TYMP, CPAP, PPP2R2A, PYROXD1, ETAA1, PBX3, ZNF280D, ZNF141, METTL14, CHST2, ZFP36L1, RPS20, ZBTB1, RASSF5, KDM3A, HLA-DPA1, ZNF782, ESPL1, XAGE3, POLH, ZNF44, BUB1B, MRPS33, ZNF154, PAGE4, H1-4, PRR4, COL4A5, ANLN, SAMM50, ERGIC1, USP24, CPOX, AHNAK2, ZZZ3, KIF21B, ATG10, ATRX, GPRC5B, CTSS, SGK3, CILP, RPL7A, CTSH, PFDN5, PDCD1LG2, RPP30, AK6, NSMCE2, RPL26, H3C4, DDIT4, LIMA1, ANKRD36B, CYLD, RPS6KA3, ZNF529, IKBIP, SPIN3, ENAH, DTD1, INTS6L, FOSL2, NSUN6, BLOC1S2, HERC6, PPM1H, GIMAP4, CWF19L2, ZCCHC7, ZNF69, BARD1, KATNA1, KDM1A, AQP9, CENPF, CCDC102A, GPR176, TARS3, NUAK1, TMOD2, TCEAL9, ARHGEF39, CAAP1, AKNA, HCLS1, MAP4K4, JDP2, TMEM170B, SH3PXD2B, OTULINL, NAP1L1, GOLGA8B, C11orf65, RNASET2, RPS12, CCDC180, ZW10, HELZ2, LBR, IFIT2, SLC2A13, PTPN4, ELP3, ZNF700, CIITA, RPS7, ZNF331, ZFP30, PTPN13, RACGAP1, CASP7, THYN1, TPK1, PLEKHA5, ZNF41, ADAM9, ANK1, GYPC, SETDB2, NLRC4, MYEF2, PUS7, ATXN10, MARK1, KLF12, SOAT1, ZNF615, BKGD, TRIP4, ZMAT3, ZNF37A, PHB1, TRPS1, DGKD, ZUP1, CERK, SNX25, LRRC75A, FER, OLA1, UHRF2, LRRFIP1, CCHCR1, ASB3, ASPN, RPL35A, CCDC88B, CD2AP, SERPINB6, CYP2J2, RILPL2, BIN2, AGO3, H4C2, CISD2, TET3, HSD17B11, ZSWIM7, MX2, ADORA2B, ASB14, AGGF1, LMNB1, USP32, GPALPP1, PUS7L, ADAP1, ZNF257, PKN1, ELF2, SACS, PFKP, METTL5, STIM2, PSIP1, SLC9A7, SNX14, ADRA2C, PHF21A, ITGAL, EIF2AK4, PADI2, RPL14, GOLIM4, SLC4A1, PRDX4, UBE2L6, TAF12, KIF11, ANXA2, SLFN5, EEF1E1, SHCBP1, RPL29, PHOSPHO2, ZNF66, COL12A1, RPS9, PMS1, CFAP44, FLOT2, RPL8, SLC25A40, ADA2
